Paper: PMC10861190
Source: Rummagene, which extracts columns of genes from supplementary tables. Genes are given as human symbols even where the study used another organism, and not in the table's order.

Column: ACEL-23-e14035-s001.xlsx-Table_S5-Unnamed_4; ACEL-23-e14035-s001.xlsx-Table_S8-Table_S8_The_causal_effects_of_serum_proteins_on_osteoporosis_in_East_Asian_population_by_two-sample_MR_analysis
Genes (8): SERPINA1 MRS2 APOA2 APOA1 ITIH3 PON1 APOC2 SERPINF1

Column: ACEL-23-e14035-s001.xlsx-Table_S6-Unnamed_3; ACEL-23-e14035-s001.xlsx-Table_S7-Unnamed_1; ACEL-23-e14035-s001.xlsx-Table_S9-Table_S9_The_causal_effects_of_plasma_proteins_on_BMDs_in_European_population_by_two-sample_MR_analysis
Genes (22): CP SERPINF1 SERPIND1 HGFAC PON1 SHBG APOA1 F10 C7 HP TF C5 C9 RPIA APOL1 APCS ITIH3 BCHE APOF SERPINA1 GC VTN
